Paper: PMC11530925
Gene lists read by software from the paper's tables and supplementary files (Rummagene). Names were converted to human gene symbols, whatever the organism studied; row order is not kept.

Column: mmc1.pdf-26-Unnamed_0
Genes (19): CCL4 KITLG IL4 IL3 IL34 IL6 LIF CXCL10 IL15 CCL2 CXCL12 CXCL9 CCL3 IL10 TPO VEGFA TNF IL5 EPO
